Paper: PMC8143403
Gene lists read by software from the paper's tables and supplementary files (Rummagene). Names were converted to human gene symbols, whatever the organism studied; row order is not kept.

Column: pone.0252096.s004.xlsx-Cluster_1-Gene_Symbol
Caption: 13 and day 16. The list of genes in each cluster is detailed in **S1 Table**  List of genes in Clusters 1, 2, and 3.Clusters were determined as illustrated in Fig 2. Gene official symbol and gene names are shown, together with the fold change (FC) for the following contrasts: FC Diff D13: (day 13 IVP–day 7 IVP embryos)—(day 13 MOET–day 7 MOET embryos). FC Diff D16: (day 16 IVP–day 13 IVP embryos)—(day 16 MOET–day 13 MOET embryos). MOET: embryos produced in vivo (ovarian superovulation followed by embryo collection and transfer). IVP: embryos produced in vitro.(XLSX)  Click here for additional data file
Genes (186): FGF19, CLIC6, KLHDC8A, CORO7, CELA3B, CKB, CEP72, ZNF385A, EXT1, CDH26, RPRM, PYGB, BCAS1, FLNA, LGALS4, COL18A1, TSPAN2, LAMA1, SUN2, AGPAT4, EDN3, CAPN2, FLNB, THBS4, FOXA2, MYH7, NEDD9, CTNNBIP1, ITPR1, LOXL2, XRCC3, ALDH4A1, RASA3, XPC, MYH8, CSRP2, CEBPG, FOXP4, MTMR14, PCBD1, CARM1, ECE1, SLC6A20, CHPF, ATXN3, PLAU, PTPRS, CFL1, AXIN2, POU5F1, RASSF5, SLC7A1, ANKRD11, TACC1, SLC9A7, FOXO1, TTLL3, CCL27, BCAR1, VKORC1, FRMD4A, CRABP2, PCBP4, SH3BGRL3, LAMB1, DBN1, AGPAT1, AGRN, WDR45, CYP1A1, FABP3, ABAT, ITGA5, NDRG1, COLEC12, ENPP6, OSBPL5, MRPL4, ABCB6, CLCN4, SKAP1, FIGNL2, SRI, SPSB1, UPK1A, PHC1, MYL12A, SQLE, GDPD2, LOXL4, ETNK2, ERAS, RAP1GAP, ADI1, LEMD2, ZNF142, DHCR7, MAPK8IP2, SDR39U1, LRP10, LPCAT1, TRIM32, TUBGCP6, BICDL2, RPL9, NUP210, MIF4GD, ZAP70, DOP1B, FOXRED2, EYA2, HINT2, BRAF, SLC9A5, VAC14, DST, ANKRD1, CA5B, NT5C, SCARB1, PLXND1, TNFRSF12A, COL1A2, STEAP3, RIC8A, KIF13A, TLN1, INO80, PCYT2, ABTB2, ACAP1, UCHL1, FAM234A, LGMN, ZNF462, BEX5, CSTB, NTHL1, CPXM2, IRAK1, SVIL, PRDM1, ASL, SLC17A9, PARM1, OLFM1, ZIC2, ERC1, PTGIS, POLA2, EXOC3L2, NR5A2, SDC3, EMD, ATG16L1, CARS2, DCXR, DDR1, PIP4K2B, KLF13, ATP6V1E1, CASK, MRPS15, DHDH, GLDC, RHOQ, ACSL1, TPCN1, CARD11, MYO10, ARHGAP45, DAAM1, SERPINB8, SIPA1L1, PIF1, CASKIN2, SUSD2, BFSP1, PMM2, NOL3, ULK1, PMPCA, TMIGD2, COL4A1, GM2A, ALPL

Column: pone.0252096.s004.xlsx-Cluster_2-Gene_Symbol
Genes (185): BET1L, PRSS12, TET2, ORAI3, PEG10, ASS1, SLC6A4, PLB1, RNF128, TRIM36, GZF1, CPEB2, SEC61A2, HPCAL1, NRBF2, MTMR4, PAK6, PCOLCE, SLC4A9, TAOK3, DOK4, NSUN4, RBP4, FZD5, ASF1B, F2RL1, SNX12, CPE, NAT1, ITGAV, PCK2, ELK3, DNASE2, SHISA5, ODC1, SUOX, CYBB, CNOT12, WDFY3, CRIM1, GPLD1, TMC8, TAPBP, PLA2G15, CAMK2N1, GJB2, FBXO33, AP1M2, SLC35A2, SLC5A5, IKBKB, ANGPTL2, IQGAP1, BRWD1, IL17RC, BMP4, CXADR, ZNF281, BCAM, PITPNM1, FADS1, RGMB, PLD3, EFNA5, STAR, ATF6B, SLC25A20, ENO3, DOCK6, GJB4, UBR1, LGALS3BP, WDR1, ARSL, EFHD2, GJB5, NECTIN2, SPATA20, MYD88, MYCBP2, SLC12A2, PDE4B, MYO6, STK10, TMC6, MLYCD, PTPN6, SOCS1, MAPK1, ITGB2, AKR7A2, GSTO1, TF, ESYT1, USP34, GALNT17, RNASET2, DUSP19, CD164, TMEM134, CTSB, CLINT1, BTG1, HAND1, GPSM1, TH, PLPP1, MAN2B1, TCF7L1, ASPSCR1, SLC15A1, SLC61A1, AQP3, PPP4R3A, SCNN1B, ARHGEF2, ABCD4, KCTD1, KRT5, FBXO6, LYN, TMEM45B, PPP3CA, TAX1BP3, GPATCH3, SLC46A2, ERBB3, ATP6V0D2, BCAR3, LRRC3, SAMD11, F5, RFTN1, ALDOB, ACP2, EIF2AK4, MXI1, CENPB, STX6, CYP51A1, GNA15, HEYL, GPD2, ALDOC, TBCC, MVP, STAP2, CNN2, JARID2, SMPD3, SLC36A4, VPS26A, MAML3, FHL3, STK17A, ZYG11B, IMPA2, GDI1, SUSD4, APOB, PTGER4, OLFML2A, TJAP1, ALDH9A1, SLC25A13, CXXC5, HERC4, TMEM132A, ROR2, AFAP1, S100PBP, ABCC3, SCAMP2, TRIM2, IRS1, NHERF2, REEP1, BIRC6, IREB2, PPIF, IGFBP2, ZNF148, EHD4, UBR7, SEMA4B

Column: pone.0252096.s004.xlsx-Cluster_3-Gene_Symbol
Genes (111): ARHGEF3, ACAT2, CRYZ, SLC6A6, PLA2R1, PRP4K, ZNF263, SYCP3, EIF2AK3, CAD, SLC25A22, AGPAT3, WDR3, IPO8, ZMAT2, SLC66A2, UBE2E1, TMEM63A, IMPA1, RASGEF1B, GTPBP3, PITRM1, ROCK1, SLC27A6, TOR1B, CCNE2, ATP11A, IGF2R, PRSS23, NHERF1, KGD4, TBC1D12, ZDHHC7, SLC34A2, TM7SF3, CDC6, MFAP5, FOXA1, TSPAN12, ENTPD6, FBXO34, LDLRAD3, ALG1, CLIP1, HSPH1, CYYR1, ZUP1, HDDC3, MFAP2, RAD54B, ARHGAP21, MIX23, PRKCH, MYLIP, CFI, PHGDH, RABGEF1, ZNF205, ZFAND2B, ENTPD1, GGT5, NPC1, PNPLA6, BCLAF1, NUP85, GPD1L, MYCBP, IRX3, ABCD3, NGEF, CCND2, CA4, PIGF, ZFAND2A, TMEM106C, DHX57, GAR1, GREB1, SNAI1, PRMT3, DDX54, PRPF38A, ACADM, GPBP1, TNFRSF19, ATP2C2, NUDT15, EIF3B, PDE6C, TMEM79, RHPN2, POLH, NID1, B2M, GNPTAB, GCLC, ANO9, DYNC2I2, SLC30A5, RPRD2, PITX2, POLG2, TAF4B, ADAMTS1, KLHL23, SCP2, SLC16A9, STRAP, NR4A2, DECR2, KRT7
